Paper: PMC9301015 (part 1 of 2)
Source: Rummagene, which extracts columns of genes from supplementary tables. Genes are given as human symbols even where the study used another organism, and not in the table's order.

Column: Table_4.xlsx-DEGs_pso_AD-Gene
Caption: found 1076 genes to be shared by these two diseases ( Figure 2A , **Supplementary Table 4**)  Click here for additional data file
Genes (1059): ABCC1, ABCF2, ABCG4, ABHD17C, ACADL, ACOT7, ADAM12, ADAM19, ADAM22, ADAM23, ADAMTS4, ADAP2, ADAR, ADGRF1, AEN, AFAP1L2, AFG2B, AGAP2, AGTR1, AHCY, AIM2, AK2, AKIRIN2, AKR1B10, AKR1B15, ALAS1, ALDH1A3, ALDH3B2, ALDH4A1, ALG3, AMD1, AMMECR1, AMOT, ANAPC7, ANG, ANGPT4, ANGPTL4, ANKFN1, ANKH, ANKRD31, AP2S1, APBA1, APEH, APEX2, APOBEC3B, APOD, APOL1, APOL2, APOL6, AQP9, AREG, ARFGEF3, ARL5B, ARPC3, ARSF, ASAP1, ASCC3, ASF1B, ATAD3A, ATF4, ATL1, ATOH8, ATP11B, ATP2A2, ATP6V0D1, ATP6V1B2, ATP6V1D, AUNIP, AURKA, AURKB, AVEN, B3GNT5, BAK1, BAZ1A, BBS2, BCAR3, BCL2, BDKRB2, BEND3, BIRC5, BLM, BLNK, BMAL2, BMP3, BOC, BRCA2, BTC, BTG3, BUB1, BYSL, BZW1, C12orf56, C12orf75, C14orf132, C1QBP, C2CD2, C5orf46, C6orf62, C9orf152, CA13, CAB39, CAB39L, CACNA2D2, CACNB4, CADM3, CADPS, CALM1, CALML3, CALR, CAMSAP1, CAP1, CAPZA1, CARD6, CASP10, CASP4, CASP7, CBX2, CBX7, CCDC137, CCDC86, CCDC88C, CCL2, CCL22, CCNA2, CCNB1, CCNB2, CCNE1, CCR7, CCT2, CCT3, CCT5, CCT6A, CCT7, CD177, CD2, CD274, CD34, CD3D, CD47, CD80, CD83, CDC20, CDC25A, CDC25B, CDC42EP1, CDC42SE1, CDC45, CDC6, CDCA5, CDCA8, CDH12, CDH19, CDH26, CDH3, CDK1, CDK2AP2, CDK5R1, CDKN3, CDYL2, CENPE, CENPK, CENPL, CENPN, CENPW, CEP55, CFL1, CH25H, CHAC1, CHAD, CHEK1, CHI3L2, CHN1, CHPT1, CHST1, CHST11, CIAPIN1, CIMAP1B, CIMAP3, CKAP4, CKAP5, CKMT1A, CKMT1B, CKS2, CLCA2, CLCN3, CLDN16, CLDN23, CLDN8, CLEC7A, CLSPN, CMPK2, CMTR2, CNDP2, CNFN, CNGB1, CNIH3, CNKSR2, CNOT11, CNOT6, CNTN2, COASY, COPB2, COTL1, COX10, COX5A, CPSF2, CRABP2, CROT, CSNK1A1, CSNK1G2, CST7, CSTA, CSTB, CTLA4, CTPS1, CTPS2, CTR9, CTSC, CTSL, CWH43, CXCL1, CXCL10, CXCL16, CXCL17, CXCL2, CXCL9, CYBRD1, CYCS, CYP27C1, CYP2J2, CYP2S1, CYP39A1, CYSRT1, DACT3, DCAF16, DCUN1D3, DDIAS, DDX21, DDX28, DDX39A, DDX60L, DEFB4A, DENR, DEPDC1B, DIS3L, DIXDC1, DKC1, DLGAP5, DMD, DMGDH, DNA2, DNAJB11, DNAJB6, DNAJC5, DNAJC7, DNASE1L3, DOCK10, DOHH, DPAGT1, DPH2, DPP3, DSC2, DSG3, DTX3L, DUOX1, DUOXA1, DUS2, DUSP7, E2F3, E2F4, E2F7, EBNA1BP2, ECT2, EDA, EDEM1, EDEM3, EDIL3, EFHD1, EFR3B, EFTUD2, EHF, EIF2S1, EIF2S2, EIF3J, EIF4A3, EIF4E, EIF4EBP1, EIF4G2, EIF5, EIF5A, EIF5AL1, EIF6, ELL2, EMX2, ENAH, ENDOV, ENKUR, ENO1, ENPP5, ENTPD7, ENTREP1, EPHA1, EPHA2, EPHB1, EPHX3, EPSTI1, ERBB4, ERO1A, ETF1, EXO1, EXT1, EZH2, F12, F3, FABP5, FAM110C, FAM174B, FAM184B, FAM221A, FAM227A, FAM234B, FAM43A, FARSB, FBLN1, FBN2, FBXO10, FBXO32, FBXO45, FBXO46, FBXO5, FBXO9, FBXW11, FCHSD1, FH, FIBIN, FJX1, FLOT2, FMO5, FN3K, FNBP1L, FOSL1, FOXC1, FOXM1, FOXP3, FRMD8, FSCN1, FURIN, FUT1, FUT2, FUT3, FZD8, GABARAPL1, GALNT15, GALNT6, GALNT8, GAN, GART, GBP5, GCH1, GCNT4, GDPD1, GDPD3, GFOD2, GGH, GINS1, GINS3, GJB2, GJB6, GLRX3, GM2A, GNA15, GNG7, GNL2, GNL3, GOT1, GOT2, GPAT3, GPC4, GPD1L, GPR15LG, GPR183, GPR68, GPRASP1, GPRIN1, GPRIN3, GPT2, GREB1L, GRPEL1, GSDMC, GSPT1, GSTP1, GTF3C6, GTPBP4, GTSE1, GYS1, GZMA, GZMB, HAS3, HBEGF, HCAR2, HDAC1, HEATR3, HELZ2, HEPHL1, HERC6, HIF1A, HIF3A, HIGD1A, HJURP, HK2, HMGB3, HMOX2, HNRNPAB, HNRNPC, HOMER1, HPSE, HRH2, HRNR, HS3ST3A1, HS3ST3B1, HSP90B1, HSPA4, HSPA5, HSPA8, HSPA9, HSPD1, HSPH1, HTR7, HYAL3, HYOU1, ID1, ID4, IDH3A, IDO1, IFI16, IFI27, IFI44, IFI44L, IFI6, IFIH1, IFIT3, IFITM1, IFITM3, IFRD2, IGFL1, IGSF3, IL12B, IL12RB1, IL12RB2, IL13RA1, IL19, IL1B, IL1RN, IL2RA, IL36A, IL36G, IL37, IL4I1, IL4R, IL7R, ILDR1, ILF2, IMMT, INA, INCENP, INHBB, INPP5A, IPPK, IRAK2, IRF1, IRX1, ISG15, ISG20L2, ITGA4, ITM2A, ITPKC, IVL, IWS1, JADE1, JUNB, KBTBD8, KCNJ15, KCNK10, KCNK6, KCTD5, KIAA1217, KIF11, KIF14, KIF18A, KIF20A, KIF23, KIF24, KIF2C, KIF4A, KLHDC7B, KLK10, KLK13, KLK6, KPNA2, KPNB1, KRT16, KRT17, KRT6A, KRT6B, KRT6C, KRT77, KYNU, LAD1, LAMP3, LARP6, LCE3A, LCE3C, LCE3D, LCE3E, LCK, LCN2, LCP1, LCP2, LDHA, LDLR, LEO1, LEPR, LGALS3BP, LGALS9B, LGALS9C, LIPG, LMNB1, LMNB2, LONRF1, LRP2BP, LRP8, LRRC20, LRRC59, LTB4R, LTB4R2, LTBR, LTF, LY6D, LYAR, LYN, LYPD3, LYPLA2, LYRM9, LYZ, MACROD2, MAD2L1, MAEA, MAGI1, MALL, MANF, MAOA, MAP4K4, MAP6, MAPK14, MAPK6, MAPRE1, MARK3, MATCAP2, MCL1, MCM10, MCM4, MCM5, MCM6, MDFI, MED8, MELK, METAP1, METTL1, MFHAS1, MFN1, MLKL, MMP1, MMP12, MOXD1, MPDU1, MPHOSPH6, MPZL1, MPZL2, MREG, MRPL36, MRPS12, MRPS7, MRTO4, MSMB, MSN, MTFR2, MTHFD1L, MTURN, MX1, MX2, MXD1, MYBL2, MYC, MYD88, MYEOV, MYO1B, N4BP1, NAA50, NABP1, NAMPT, NAPA, NCAPG, NCAPH, NDC80, NECAB1, NEDD4, NETO2, NFKB1, NFKBIE, NIP7, NIPA2, NIPAL4, NLRX1, NME1, NMI, NMNAT3, NOD2, NOLC1, NOP16, NOP56, NOP58, NOVA1, NPM1, NPY1R, NPY5R, NR3C2, NR4A3, NSUN2, NUP205, NUP50, OAS1, OAS2, OAS3, OASL, OPHN1, ORC1, ORC6, OSMR, OSR2, OTUD1, P2RY1, P2RY10, P2RY2, P4HB, PA2G4, PACRG, PAIP2B, PAK1IP1, PAK3, PANX1, PAPLN, PARP12, PARP14, PARP9, PATZ1, PBK, PCDHB5, PCDHGA2, PCDHGA6, PCDHGA7, PCDHGB3, PCDHGB5, PCDHGB7, PCNA, PCP4L1, PDE10A, PDIA6, PDSS1, PDZK1IP1, PELI2, PEX3, PFKFB2, PFN1, PGAM1, PGAM5, PGM2, PGRMC2, PI15, PIF1, PIK3R1, PINX1, PITPNB, PITPNM1, PITX1, PKM, PLA2G3, PLA2G4D, PLA2G4E, PLA2R1, PLAT, PLBD1, PLCB4, PLCD4, PLD2, PLEK, PLGRKT, PLK1, PLK2, PLSCR1, PML, PNP, POC1A, POLD3, POLE2, POLE3, POLQ, POLR2H, POLR3G, POMP, POR, POU3F3, POU6F1, PPARD, PPIF, PPIL1, PPM1G, PPP1CA, PPP2CA, PPP2R2B, PPP4R1, PRDM1, PRELID1, PRELID3B, PRKAA2, PRKAB2, PRKAG2, PRKCQ, PRKDC, PROB1, PRR11, PRRG4, PRSS22, PRSS27, PRSS3, PRSS53, PSMA4, PSMA5, PSMA7, PSMB2, PSMB6, PSMC4, PSMD1, PSMD11, PSMD14, PSMD2, PSMD6, PSME1, PSME2, PSME3, PSPC1, PTAFR, PTGFRN, PTPN2, PTPRE, PTPRU, PTTG1, PUM3, PUS7, PYCARD, PYGL, QSOX1, R3HDM4, RAB10, RAB24, RAB31, RAB38, RAB3B, RAB9B, RABGGTA, RABGGTB, RACGAP1, RAD51, RAET1L, RAI2, RALB, RALGPS2, RAN, RANBP1, RANBP10, RAP2B, RARA, RASGRP1, RCC1, RCOR1, RDH16, RGS1, RGS20, RHBDF2, RHCG, RHOBTB3, RIGI, RIMS3, RIOK1, RIT1, RND1, RND3, RNF149, RNF19B, RNF222, RNF223, RORC, RPN2, RPS6KA4, RPS6KB2, RRM2, RSAD2, RTCB, RTP4, RUVBL1, S100A11, S100A12, S100A16, S100A7, S100A7A, S100A8, S100A9, SACK1A, SAMD9, SAMSN1, SARM1, SASH3, SCD5, SCIN, SCRG1, SDCBP2, SDR9C7, SEC23B, SEC24C, SEL1L3, SELE, SEMA3D, SEMA4B, SERPINA12, SERPINB13, SERPINB3, SERPINB4, SERPINB9, SFN, SFTPC, SGCG, SGK1, SGSM1, SH2D2A, SH3BGRL3, SHB, SHC1, SHCBP1, SHROOM3, SKA3, SLAIN1, SLAMF7, SLC16A1, SLC25A25, SLC25A28, SLC25A44, SLC26A9, SLC28A3, SLC29A1, SLC35D4, SLC38A5, SLC39A6, SLC5A1, SLC5A6, SLC6A11, SLC7A11, SLC7A5, SLC9A2, SLITRK5, SLITRK6, SMIM10L2A, SMIM12, SMOX, SNRPA, SNRPD1, SNTB1, SNX20, SOCS3, SOX5, SP110, SP140L, SPAG5, SPIB, SPIN4, SPOCK2, SPRR1A, SPRR1B, SPRR2A, SPRR2B, SPRR2D, SPRR2E, SPRR2F, SPTLC2, SPTSSA, SRM, SRPRB, SRSF2, SRSF9, SSBP2, SSPN, ST14, STAT1, STAT3, STEAP4, STIL, STIP1, STOML2, STON2, STRIP2, STRN3, SULT2B1, SUSD2, SVIP, SYBU, SYK, SYNE1, TACC3, TAF13, TBC1D24, TBX18, TCN1, TDG, TEX101, TFDP1, TFG, TGM1, TGM3, THRA, TICRR, TIGAR, TIMCC, TIMELESS, TIMM13, TIMM17A, TIMM50, TIMP3, TK1, TLE3, TMEM106B, TMEM117, TMEM132B, TMEM165, TMEM185B, TMEM192, TMEM25, TMEM255A, TMEM40, TMEM45B, TMEM51, TMEM54, TMEM8B, TMPRSS11D, TMPRSS4, TMX2, TNFAIP1, TNFRSF10A, TNFRSF21, TNFRSF9, TNFSF10, TNIP3, TOMM22, TOMM40, TOMM40L, TPBG, TPI1, TPM3, TPX2, TRAF3, TRAF3IP2, TRANK1, TRIB2, TRIM14, TRIM16, TRIM2, TRIM21, TRIM22, TRIP12, TRIP13, TRMT6, TROAP, TRPV3, TRUB2, TSLIG3A, TSPAN8, TSR1, TTC39A, TTK, TTL, TUBA1C, TUBB6, TUBG1, TWF1, TXNDC17, TXNIP, TYMP, TYMS, UBA6, UBE2C, UBE2F, UBE2L3, UBE2L6, UBE2T, UBE3C, UCK2, UGCG, UGGT1, UGT1A7, UGT3A2, UMPS, UNC13D, UPP1, URB2, USB1, USP18, USP38, USP54, UST, UTP14A, VCP, VIT, VMP1, VPS51, VSIG10, VSNL1, WDR43, WDR44, WDR53, WNT5A, WSCD1, XAF1, XDH, XPC, XPOT, YME1L1, YWHAZ, ZBED2, ZBTB16, ZC3H12A, ZFP28, ZFP36, ZNF165, ZNF333, ZNF471, ZNF506, ZNF518B, ZNF528, ZNF548, ZNF559, ZNF577, ZNF585A, ZNF677, ZNF704, ZNF717, ZNF844, ZNF853, ZNF880, ZPR1, ZSCAN18, ZWILCH, ZWINT

Column: Table_4.xlsx-DEGs_pso_uni-Genes
Caption: found 1076 genes to be shared by these two diseases ( Figure 2A , **Supplementary Table 4**)  Click here for additional data file
Genes (2241): A2ML1, AAK1, AAMDC, AARD, AASS, ABAT, ABCA12, ABCA2, ABCA3, ABCC5, ABCE1, ABCF1, ABHD11, ABHD12B, ABHD6, ABLIM2, ABLIM3, ABRACL, ACACA, ACAT1, ACBD4, ACER3, ACKR2, ACOX3, ACP5, ACRV1, ACSF2, ACSS1, ACTA1, ACTG2, ACTR2, ACTR3, ACVR1B, ADAM10, ADAM17, ADAM9, ADAMDEC1, ADAMTSL3, ADCY2, ADCYAP1R1, ADD2, ADGRD1, ADGRL2, ADGRV1, ADH7, ADIPOR2, ADPRHL1, ADRA2B, ADRA2C, ADRB2, ADSL, AFF2, AFMID, AGBL5, AGFG1, AGFG2, AGO4, AGPAT5, AGPS, AGR3, AHCYL1, AHDC1, AHNAK, AHNAK2, AIF1L, AK7, AK8, AKAP19, AKIRIN1, AKT1S1, ALAD, ALCAM, ALDH2, ALDH3A2, ALDH5A1, ALDH7A1, ALDOB, ALDOC, ALG1, ALG8, ALOX12B, ALOX15, AMIGO1, AMPD3, AMPH, ANAPC1, ANAPC10, ANAPC16, ANGPTL7, ANK2, ANKEF1, ANKK1, ANKRD2, ANKRD22, ANKRD24, ANKRD33B, ANKRD50, ANKRD6, ANKS6, ANLN, ANTXR2, ANXA11, AP1B1, AP1S3, AP3D1, AP5B1, AP5M1, APBB1, APC2, APH1B, APOE, APP, AQP4, AQR, AREL1, ARFGAP3, ARG1, ARG2, ARHGAP1, ARHGAP11A, ARHGEF10, ARHGEF10L, ARHGEF25, ARHGEF26, ARHGEF28, ARHGEF3, ARHGEF40, ARHGEF5, ARHGEF7, ARL11, ARL8A, ARMCX1, ARMCX6, ARPC2, ARVCF, ASAH1, ASAP2, ASAP3, ASB1, ASB8, ASGR2, ASIP, ASPA, ASPG, ASPM, ASTN1, ASTN2, ATAD2, ATAD5, ATF7, ATG2A, ATIC, ATOSA, ATP10B, ATP10D, ATP12A, ATP13A1, ATP13A3, ATP13A5, ATP1B3, ATP2B2, ATP2B4, ATP6V0A4, ATP6V1B1, ATP6V1C2, ATP6V1G1, ATR, ATRNL1, ATXN7L3B, AXL, AZI2, B3GALT5, B3GAT3, B4GALNT2, B4GALNT4, B4GALT4, B4GAT1, BAG1, BAG3, BAHD1, BAIAP2L1, BAIAP3, BATF2, BBC3, BCAS3, BCKDHB, BCKDK, BCL6, BCL7C, BDH1, BDKRB1, BEST2, BEX5, BHLHE41, BIRC3, BIRC7, BLOC1S6, BLTP3A, BLZF1, BMP2K, BMPR1B, BMS1, BOK, BOLA1, BORA, BPNT1, BRCA1, BRD3, BRIP1, BST1, BTBD10, BTBD16, BTBD2, BUB1B, BZW2, C11orf68, C15orf40, C17orf107, C18orf32, C1orf105, C1orf115, C1orf53, C22orf39, C3orf18, C3orf52, C4orf46, C5orf22, C6orf120, C8orf74, C8orf88, CA11, CA4, CA6, CA9, CABLES1, CACHD1, CACNA1H, CACNA2D1, CACNA2D3, CACNB1, CACNG4, CACUL1, CADM4, CAMK2G, CAMK2N1, CAMSAP3, CAND1, CAND2, CANX, CAPN11, CAPRIN1, CARD14, CARHSP1, CARNMT1, CASK, CASP1, CASP5, CAST, CAT, CATSPERB, CBFA2T2, CBFB, CBR3, CBX3, CBX6, CCAR1, CCDC102A, CCDC126, CCDC127, CCDC149, CCDC18, CCDC3, CCDC43, CCDC57, CCDC69, CCDC8, CCDC85C, CCDC93, CCKBR, CCL18, CCL20, CCL4, CCL7, CCNB1IP1, CCND1, CCNDBP1, CCNE2, CCNF, CCR4, CCT8, CD1A, CD207, CD28, CD36, CD3G, CD7, CD81, CD96, CD99L2, CDC25C, CDC42EP5, CDC50B, CDC7, CDCA2, CDCA3, CDCA7, CDH20, CDH22, CDH4, CDHR1, CDK12, CDK7, CDK8, CDKN1B, CDKN1C, CDNF, CDON, CDR2, CDS2, CDT1, CEACAM19, CEACAM6, CEBPB, CEBPD, CEBPZ, CEMIP, CENPA, CENPF, CENPI, CENPO, CENPV, CEP152, CEP63, CEP78, CERS3, CERS5, CES3, CFAP45, CFAP73, CFAP90, CFB, CFD, CFLAR, CGNL1, CHAC2, CHADL, CHD7, CHDH, CHEK2, CHFR, CHL1, CHORDC1, CHP2, CHRM1, CHRM3, CHRM4, CHRNA9, CHRNE, CHUK, CILP2, CIMAP1C, CIMIP2B, CIRBP, CIRSR, CISD1, CIT, CKAP2, CKAP2L, CKB, CKM, CKMT2, CLCN1, CLCN5, CLDN1, CLDN12, CLDN17, CLDN3, CLDN4, CLEC2A, CLEC2L, CLEC3A, CLEC3B, CLEC4C, CLEC9A, CLGN, CLINT1, CLN5, CLPX, CLSTN1, CLUH, CLUL1, CLXN, CMAS, CMBL, CMKLR2, CMTM4, CMTM5, CNEP1R1, CNGA1, CNIH1, CNKSR3, CNNM4, CNOT1, CNTFR, CNTNAP2, CNTNAP3, COA4, COA5, COA6, COA7, COBL, COG1, COG3, COL16A1, COL21A1, COL4A1, COL8A1, COL8A2, COPA, COPS2, COPS3, CORO2B, COX19, COX7B, CPA4, CPE, CPEB1, CPEB4, CPNE6, CPNE7, CPOX, CPQ, CRABP1, CRACR2A, CRACR2B, CRBN, CRCT1, CRIP1, CRIP2, CRISPLD1, CRLF3, CRTAP, CRY2, CRYAB, CRYM, CS, CSE1L, CSMD1, CSNK1G1, CSPG4, CST6, CSTF2, CSTPP1, CTDSP1, CTDSPL, CTIF, CTNNBIP1, CTNS, CTSB, CTSF, CTSV, CTXN1, CUEDC1, CUL1, CUL2, CXCL13, CXCL8, CXCR4, CXCR6, CYB561D2, CYB5R2, CYB5R3, CYB5R4, CYFIP1, CYLD, CYP24A1, CYP27A1, CYP2C18, CYP2W1, CYP3A4, CYP4B1, CYP4F11, CYP4F22, CYP7B1, CYSTM1, DAPP1, DARS2, DAZAP1, DBF4, DBI, DBN1, DBP, DBX2, DCAF12, DCAF13, DCAF4, DCAF8, DCAKD, DCLK1, DCLRE1B, DCLRE1C, DCN, DCP1B, DCPH1, DCTD, DCTN5, DCUN1D5, DDAH1, DDAH2, DDB2, DDHD1, DDI2, DDIT3, DDR1, DDX25, DDX52, DEF8, DEFB103B, DENND1B, DENND2A, DENND2D, DENND6A, DEPDC1, DEPDC7, DES, DFFA, DHFR, DHRS12, DHRS13, DHRS3, DHRS9, DHTKD1, DHX29, DHX33, DHX58, DHX9, DIAPH1, DIAPH3, DICER1, DIMT1, DIO2, DIRAS1, DIRAS2, DIS3, DKK1, DKK2, DKK4, DLAT, DLG2, DMPK, DMRT2, DMTN, DNAJB2, DNAJC11, DNAJC2, DNAJC4, DNAL4, DNM1, DNM1L, DNMBP, DNMT1, DNMT3B, DOC2B, DOCK8, DPF3, DPP9, DPYSL3, DRD4, DSG2, DSTN, DSTYK, DTD2, DTL, DTYMK, DUSP10, DUSP11, DUSP14, DUSP16, DUSP18, DUSP9, DVL2, DYNAP, DYNLRB1, DZIP1L, E2F2, E2F8, EAF1, EBI3, EDAR, EEF1A1, EEF1E1, EEF2K, EEIG1, EFNA1, EFNA3, EFNA5, EFNB2, EFNB3, EFS, EGF, EHD4, EIF2B2, EIF3B, EIF3I, EIF3L, EIF4E3, EIF4G1, ELAC2, ELF3, ELMO2, ELOVL4, ELOVL7, EME1, EML1, EML2, EML6, EMP1, EN1, ENHO, ENO2, ENOX2, ENTREP3, EOMES, EPB41L4A, EPB41L4B, EPCAM, EPDR1, EPG5, EPGN, EPHA4, EPHB2, EPHB3, EPHX2, EPN2, EPN3, EPPK1, ERCC6L, EREG, ERGIC1, ERI2, ERICH2, ERVMER34-1, ESCO2, ESPL1, ESPN, ESRP2, ESRRG, ESYT2, ESYT3, ETNK2, ETV4, ETV5, EXD3, EXOSC7, EXTL1, EZH1, F2R, FAHD1, FAHD2B, FAM107A, FAM111B, FAM117A, FAM120A, FAM120AOS, FAM131A, FAM13A, FAM153A, FAM161B, FAM162A, FAM171A2, FAM171B, FAM174A, FAM217B, FAM227B, FANCD2, FANCI, FARP1, FARP2, FASTKD1, FASTKD2, FASTKD5, FBXL16, FBXL3, FBXO17, FBXO31, FBXO44, FBXO6, FBXW4, FCGBP, FERMT1, FERRY3, FFAR4, FGF13, FGF22, FGFBP1, FGFBP2, FGFBP3, FGFR1, FGFRL1, FGGY, FGR, FHDC1, FHOD3, FIGNL1, FILIP1, FKBP5, FKBPL, FLG2, FLVCR2, FMNL2, FMO1, FNDC5, FOLR1, FOXE1, FOXK2, FOXN2, FOXO4, FOXQ1, FOXRED2, FPGT-TNNI3K, FPR1, FPR3, FRK, FRMD7, FRRS1, FRZB, FSAF1, FSIP2, FST, FUT9, FXYD6, FYN, FZD1, FZD10, FZD5, FZD7, G3BP1, G6PD, GAB2, GABRA4, GABRB3, GAL3ST1, GAL3ST4, GALE, GALNT16, GALNT18, GALNT3, GALNT5, GAMT, GARNL3, GAS6, GATA3, GATA6, GATM, GBA1, GBP1, GBP2, GBP4, GBP6, GCHFR, GCNT2, GCOM1, GDA, GDF7, GDI2, GDPD2, GEN1, GFRA3, GGA2, GGCT, GGT7, GHITM, GID8, GINS2, GINS4, GIT1, GJB3, GJB4, GJB5, GJC2, GJC3, GK, GLB1L3, GLG1, GLI2, GLIPR1L2, GLMN, GLRB, GLT1D1, GLTP, GLUD1, GLUD2, GLUL, GMEB1, GMPPB, GNAZ, GNB1, GNL3L, GNRH1, GPATCH4, GPC2, GPC6, GPIHBP1, GPNMB, GPR12, GPR17, GPR174, GPRASP2, GPRC5A, GPRC5C, GPSM2, GPX2, GRAMD1C, GREM2, GRHL3, GRIK3, GRIK5, GRIN3A, GRK4, GRN, GRPEL2, GRTP1, GSDMA, GSN, GSPT2, GSR, GSTA1, GSTA3, GSTA4, GSTM2, GSTM3, GSTM5, GSTO2, GTF2E1, GTF3C1, GTPBP2, GUF1, H6PD, HABP4, HACD1, HAGH, HAL, HAPSTR1, HARBI1, HAUS1, HCAR3, HCCS, HCFC1R1, HDAC11, HDAC5, HDGF, HEATR1, HEATR5A, HEBP1, HELLS, HEPH, HERC5, HES1, HIBADH, HIC1, HID1, HIPK2, HIRIP3, HLA-DPA1, HLA-DQB2, HM13, HMBS, HMCN2, HMGA1, HMGCL, HMGCS2, HMMR, HMOX1, HNRNPA2B1, HNRNPF, HOOK1, HOPX, HOXC12, HOXC4, HOXC6, HPDL, HPGDS, HR, HRCT1, HRH3, HS1BP3, HS3ST1, HS3ST4, HS3ST6, HSBP1, HSD11B2, HSD17B1, HSD17B13, HSD17B2, HSD17B4, HSD17B8, HSPA12B, HSPA14, HSPA2, HSPA4L, HTATIP2, HTR3A, HTR3B, HUNK, HUS1, HYAL4, ICOS, IFIT1, IFIT5, IFNGR1, IFT122, IFT38, IGFBP3, IGFBP5, IGFL2, IGFL3, IGSF5, IKBKE, IKZF3, IL17A, IL17C, IL17D, IL17F, IL17RC, IL17RD, IL17RE, IL20, IL21R, IL26, IL33, IL34, IL36RN, IMMP2L, IMPA2, ING4, INMT, INPP5B, IP6K2, IPO11, IQGAP3, IQSEC2, IRAK1, IRAK3, IRF2BP2, IRF6, IRF7, IRF8, ISYNA1, ITFG1, ITFG2, ITGA11, ITGB5, ITPKB, ITSN2, IYD, JMY, JPH2, JUND, KANK1, KAT8, KATNB1, KATNBL1, KBTBD3, KBTBD7, KCNJ11, KCNJ12, KCNJ2, KCNK1, KCNMB4, KCNS3, KCTD1, KCTD10, KCTD17, KCTD21, KDM1A, KIAA0513, KIAA1191, KIAA1549L, KIAA1671, KIF13A, KIF15, KIF18B, KIF20B, KIF26A, KIF2A, KIF5C, KIFC1, KLC3, KLF11, KLF13, KLF2, KLHDC2, KLHDC8A, KLHL18, KLHL29, KLHL36, KLK1, KLK7, KLK8, KLRB1, KLRG2, KNTC1, KPNA1, KPNA3, KPTN, KRCC1, KREMEN1, KRT15, KRT24, KRT31, KRT37, KRT78, L3MBTL4, LACTB, LAG3, LAIR2, LAMB4, LAMC2, LAMC3, LAMTOR4, LARP1, LARP4, LCE3B, LCE5A, LCORL, LDB3, LDLRAD2, LDLRAP1, LETMD1, LFNG, LGALS3, LGALS8, LGI1, LGI3, LIF, LIMK2, LIMS2, LIN7B, LINGO4, LIPA, LIPH, LMAN1, LMO4, LMX1B, LONRF2, LOXL4, LPIN2, LRG1, LRIG1, LRIG3, LRIT2, LRP4, LRPPRC, LRR1, LRRC17, LRRC55, LRRC8B, LRRC8C, LRRC8D, LRRN4CL, LSM14B, LSP1, LTBP3, LTBP4, LUZP2, LYPD1, LYPD5, LYPD6B, LYSMD2, LZTS1, LZTS2, MACROD1, MAGED2, MAK16, MAL, MALT1, MAML2, MAN1B1, MAN1C1, MAN2A2, MAN2B2, MANSC1, MAP1A, MAP2K4, MAP3K5, MAP3K9, MAPK4, MAPK7, MAPK8IP1, MAPKAP1, MAPKAPK2, MAPKAPK3, MAPRE3, MARCKS, MARK1, MARS2, MARVELD1, MASP2, MAST1, MAST4, MASTL, MAT1A, MATN2, MATN4, MBD4, MCC, MCCC2, MCF2L, MCM3, MCTP2, MCTS1, ME1, MECOM, MED21, MEF2D, MEGF6, MEGF9, MEIS1, MESP2, METTL4, METTL8, METTL9, MEX3D, MFAP3, MFAP5, MFSD1, MFSD2B, MGAT3, MGAT5, MGST3, MICALL1, MICU1, MID1, MIEF1, MIEF2, MIF4GD, MIMS1, MINPP1, MIS12, MISP, MKI67, MLC1, MLF1, MLPH, MLXIP, MMP28, MMP9, MOAP1, MOCS3, MORN3, MPHOSPH10, MPI, MPZL3, MR1, MRPL13, MRPL15, MRPL17, MRPL19, MRPL3, MRPL32, MRPL35, MRPL37, MRPL4, MRPL47, MRPL50, MRPS10, MRPS16, MRPS22, MRPS27, MRRF, MRS2, MSH3, MSH6, MSL3, MT1X, MT2A, MTCH1, MTCH2, MTCL1, MTDH, MTERF2, MTF1, MTHFD1, MTHFD2, MTIF2, MTMR11, MTMR3, MTO1, MTRR, MTX2, MUC4, MXD4, MXRA7, MYADM, MYCBPAP, MYH14, MYH3, MYL9, MYO1E, MYO1H, MYO3A, MYO5A, MYOC, MYOM2, N4BP2L1, NAA15, NAA35, NACAD, NAGK, NAP1L3, NASP, NAT1, NAV1, NAV3, NBL1, NBR1, NCALD, NCAM1, NCAPD2, NCAPG2, NCCRP1, NCF1, NCOA7, NCOR2, NCS1, NDC1, NDRG4, NDUFAF2, NDUFS1, NEBL, NEIL3, NEK11, NEK2, NELFCD, NELL1, NEU2, NEU3, NFASC, NFATC2, NFE2L3, NFIB, NFIC, NFIL3, NFIX, NFKBIZ, NGEF, NHSL3, NIFK, NINJ1, NIPAL3, NISCH, NKD1, NKIRAS2, NLRP2, NLRP7, NMRK1, NOCT, NOG, NOL10, NOL11, NOL8, NOP14, NOS2, NOTUM, NPAS1, NPHP4, NPLOC4, NPR1, NPTN, NPTX1, NPTX2, NR1D1, NR1I3, NRBF2, NRG3, NRIP1, NRN1, NRP2, NSF, NT5C2, NT5C3A, NT5DC3, NTF3, NTM, NTN1, NUCLEOLIN, NUDCD1, NUDT10, NUDT15, NUDT16, NUDT4, NUDT5, NUDT8, NUF2, NUFIP2, NUMA1, NUMBL, NUP155, NUP160, NUP188, NUP210, NUP37, NUP88, NUP98, NUPR1, NUS1, NWD2, NXPH3, NYAP1, NYNRIN, OCRL, OIP5, OLFM1, OLFML2A, OLFML3, ORAI1, ORMDL3, OSBP2, OSBPL9, OSTC, OTUB1, OTUB2, OTUD7B, OVOL1, OVOL2, OXCT1, OXGR1, OXNAD1, OXSR1, P2RX1, P4HA1, P4HTM, PABPC1, PABPC4, PACS2, PACSIN2, PAEP, PAICS, PALB2, PALM, PAM, PAMR1, PARD3B, PARP4, PARP8, PARPBP, PARVB, PATL1, PBXIP1, PCBP4, PCDHB16, PCP4, PCSK6, PCSK9, PDCD1, PDCD4, PDE11A, PDE12, PDE4DIP, PDE8A, PDGFA, PDGFB, PDGFC, PDIA5, PDK2, PDK3, PDK4, PDLIM1, PDLIM2, PDLIM3, PDLIM4, PDZD4, PDZD7, PDZRN4, PEBP1, PELI3, PER1, PES1, PEX13, PFDN6, PGAP3, PGBD5, PGD, PGK1, PGLYRP2, PGLYRP3, PGLYRP4, PGM5, PGPEP1, PHEX, PHF1, PHF2, PHKA1, PHLDA2, PHTF1, PHTF2, PHYH, PHYHD1, PHYHIP, PI3, PICALM, PIEZO2, PIGA, PIGW, PIGX, PIK3CG, PIK3IP1, PIK3R6, PIM1, PINK1, PIP, PIP4K2B, PKD1, PKIB, PKMYT1, PLA2G2F, PLAA, PLAGL2, PLCD1, PLCH2, PLCXD2, PLEC, PLEKHA2, PLEKHA6, PLEKHB1, PLEKHD1, PLEKHG5, PLEKHG7, PLK4, PLLP, PLP1, PLPP3, PLRG1, PMM1, PMM2, PMP22, PNO1, PNPLA7, PNPLA8, PNPT1, PNRC2, POLB, POLR1A, POLR1B, POLR3B, POM121, POMGNT1, PON2, POP1, POSTN, PPARGC1A, PPARGC1B, PPIA, PPIL6, PPOX, PPP1R14C, PPP1R15B, PPP1R16A, PPP1R3B, PPP1R3G, PPP2R2A, PPP2R5C, PPP6R1, PPRC1, PPT2, PRB2, PRCC, PRDM4, PRDM6, PRDM8, PREP, PRH1, PRICKLE2, PRIMA1, PRKAR2A, PRKCB, PRKCH, PRKCI, PRKCSH, PRKD1, PRLR, PRMT2, PRMT3, PRMT5, PRMT6, PRP4K, PRPF4, PRPF40A, PRPF6, PRR15L, PRR16, PRR36, PRR7, PRX, PSCA, PSIP1, PSMA3, PSMB10, PSMB5, PSMB8, PSMC6, PSMD12, PSME4, PSPH, PTBP1, PTBP3, PTCD3, PTGER3, PTGES3, PTGIS, PTGR1, PTH1R, PTK2B, PTMS, PTN, PTP4A1, PTPN21, PTPN22, PTPRF, PTRH2, PTS, PUDP, PUS10, PUS7L, PXDC1, PXYLP1, PYDC1, PYGB, PYGM, QRSL1, QTGAL, R3HCC1L, R3HDM1, RAB11FIP3, RAB11FIP5, RAB1A, RAB25, RAB27A, RAB40B, RAB40C, RAB44, RAB5A, RAB7A, RABIF, RAC3, RAD51AP1, RAD54L, RAET1E, RAET1G, RAI14, RALGDS, RALGPS1, RAMP2, RANBP9, RAP2A, RAP2C, RAPGEFL1, RB1, RBBP6, RBBP8, RBL1, RBL2, RBM19, RBM47, RBMXL1, RBPMS2, RCAN2, RCC2, RCN2, RDH10, RDH12, RECK, REEP2, REL, RELL1, RELL2, REN, REPS2, REV1, RFWD3, RFX2, RGCC, RGMB, RHBDL1, RHEBL1, RHOB, RHOBTB2, RHOC, RILPL1, RIMS1, RIN2, RIPK2, RIPK4, RLIG1, RMDN3, RND2, RNF10, RNF11, RNF128, RNF13, RNF150, RNF168, RNF220, RNF225, RNF24, RNPEPL1, ROPN1, ROR2, RPF2, RPL13, RPL15, RPL22L1, RPL3, RPL30, RPL5, RPL7L1, RPLP1, RPS18, RPS27L, RPS6, RPS8, RRAGB, RRAGD, RRAS, RRM1, RRP12, RRP36, RTN4R, RTN4RL1, RXRA, RXRG, SAA2, SAMD8, SAMD9L, SASS6, SBK1, SBNO2, SCAND3, SCARA5, SCCPDH, SCFD1, SCFD2, SCGB2A1, SCGB2B2, SCGB3A1, SCN2A, SCN3B, SCN7A, SCNN1D, SCO1, SCUBE3, SCYL2, SDC2, SDC4, SDE2, SDHAF4, SEC14L5, SEC23IP, SEC24A, SELENBP1, SEMA3B, SEMA4A, SEMA4G, SEMA7A, SERBP1, SERHL2, SERINC1, SERINC5, SERP2, SERPINA5, SERPINB1, SESN2, SETMAR, SEZ6L2, SF3B3, SFPQ, SFXN1, SFXN4, SGCA, SGCB, SGK3, SH2D4A, SH3BP4, SH3RF1, SH3TC2, SHANK2, SHC2, SHF, SHISA4, SHMT2, SHQ1, SHROOM2, SIDT2, SIK2, SIPA1L2, SIRPG, SIRT3, SKA1, SKA2, SKI, SKP2, SLAMF1, SLC10A7, SLC12A7, SLC13A3, SLC14A1, SLC15A1, SLC16A10, SLC16A11, SLC16A14, SLC16A6, SLC16A9, SLC17A7, SLC18A2, SLC18B1, SLC1A3, SLC1A6, SLC22A17, SLC22A5, SLC23A2, SLC24A3, SLC25A13, SLC25A15, SLC25A29, SLC25A4, SLC25A42, SLC25A5, SLC26A2, SLC26A4, SLC27A1, SLC27A4, SLC2A11, SLC2A4, SLC2A4RG, SLC2A5, SLC30A2, SLC30A7, SLC31A1, SLC35A4, SLC35E1, SLC35E4, SLC35F1, SLC36A1, SLC36A4, SLC38A7, SLC38A9, SLC41A1, SLC43A1, SLC45A4, SLC47A1, SLC48A1, SLC4A10, SLC52A3, SLC5A9, SLC67A1, SLC6A14, SLC6A15, SLC6A16, SLC7A1, SLC8A1, SLC9A4, SLCO3A1, SLFN13, SLFN5, SLIRP, SLPI, SMAD4, SMAGP, SMARCA5, SMC2, SMC4, SMC6, SMCO4, SMIM10L2B, SMIM19, SMPD1, SMPD3, SMPD4, SMURF2, SMYD2, SMYD3, SNCG, SNRPN, SNX10, SNX25, SNX33, SNX6, SOD1, SOD2, SORBS3, SORCS3, SOWAHA, SOWAHD, SOX13, SOX6, SOX7, SP100, SP8, SPAG16, SPAG6, SPATA20, SPATA24, SPATA6L, SPATS2, SPC25, SPCS3, SPDL1, SPEG, SPNS2, SPOPL, SPRR2G, SPRR3, SPRR4, SPRY2, SPRYD4, SPSB2, SPTAN1, SPTBN1, SQLE, SRD5A3, SREBF2, SRFBP1, SRGAP2, SRGAP2B, SRP54, SRPK1, SRPK3, SRSF1, SRSF3, SSRP1, ST13, ST3GAL6, ST6GALNAC1, ST6GALNAC5, ST8SIA2, STAC, STAM, STAR, STARD4, STIM1, STK32A, STMN3, STRAP, STS, STT3B, STX3, STX6, STXBP6, SUB1, SUCLG1, SUCO, SULT1E1, SUN1, SUN2, SUSD4, SYF2, SYNC, SYNCRIP, SYNGR1, SYNM, SYP, SYT17, SYT8, TAC1, TACR2, TAF1B, TAF1D, TAF2, TAF7, TAGLN, TAOK1, TAP1, TAP2, TAX1BP1, TBC1D17, TBC1D31, TBK1, TBL1XR1, TBX3, TC2N, TCAF2, TCEA2, TCEAL2, TCEAL3, TCEAL7, TCF19, TCF7L1, TCP1, TCTN2, TDO2, TDP1, TDP2, TDRD7, TEF, TENM2, TESK1, TEX10, TFB2M, TFEC, TFRC, TG, TGFA, TGFB1I1, TGFBI, TGFBR3, TGS1, THBD, THUMPD3, TIFAB, TIGIT, TIMM21, TIMM23, TIMM8A, TIMP2, TINCR, TJP1, TJP3, TK2, TLCD1, TLE1, TLE2, TLL1, TMBIM1, TMC5, TMED4, TMED5, TMEFF2, TMEM116, TMEM123, TMEM126A, TMEM128, TMEM139, TMEM14A, TMEM151B, TMEM154, TMEM167B, TMEM171, TMEM178B, TMEM240, TMEM245, TMEM33, TMEM42, TMEM43, TMEM45A, TMEM52, TMEM65, TMEM69, TMEM79, TMEM86A, TMEM87B, TMEM94, TMOD3, TMPO, TMPRSS11A, TMPRSS5, TMPRSS6, TMX1, TMX3, TNFAIP8, TNFRSF18, TNFRSF19, TNFSF12, TNIP1, TNK1, TNNC1, TNNI2, TNNT1, TNNT2, TNNT3, TNPO1, TNPO3, TNXB, TOB1, TOM1L2, TOP1, TOP2A, TOP6BL, TP53I11, TPM1, TPM2, TPPP, TPRN, TPSG1, TRAF1, TRAP1, TRAPPC12, TRAPPC6A, TREM2, TREX2, TRIL, TRIM10, TRIM15, TRIM25, TRIM35, TRIM45, TRIM5, TRIM62, TRIM69, TRIM8, TRNP1, TRPV4, TRPV6, TSC22D1, TSC22D3, TSEN15, TSGA10, TSKU, TSLIG3C, TSPAN1, TSPAN14, TSPAN7, TSPAN9, TSPYL4, TSPYL5, TSR2, TTC13, TTC17, TTC22, TTC3, TTC39B, TTC9, TTLL12, TTLL5, TTYH1, TUBA1A, TUBB2A, TUBB4A, TUBD1, TUFT1, TULP3, TUSC3, TXLNG, TXNDC5, TXNDC9, TXNL1, TXNL4B, TXNRD1, TXNRD2, TYSND1, UBE2A, UBE2D1, UBE2G1, UBE2H, UBE2K, UBE2N, UBE2S, UBFD1, UBP1, UBTD1, UBTF, UBXN10, UBXN8, UCHL3, UGT1A10, UHRF1, ULBP1, ULBP2, UNC5B, UNC93A, UPK1B, UPK3B, UQCRC2, UQCRH, UQCRQ, USP10, USP11, USP14, USP15, USP6NL, UTP3, UTP6, VAC14, VAMP2, VDAC1, VEGFB, VEZF1, VILL, VMA22, VNN1, VPS11, VPS26B, VPS35, VPS37B, VPS37D, VPS39, VRK2, VSIG10L, VTI1A, VWA5A, WBP2, WDFY4, WDHD1, WDR1, WDR12, WDR3, WDR35, WDR4, WDR72, WDR76, WDR77, WDSUB1, WDTC1, WEE1, WFDC12, WFDC2, WFDC3, WFIKKN1, WFS1, WIF1, WIPF3, WLS, WNK2, WNT10B, WNT2, WNT2B, WNT3A, WNT7B, XKR4, XPO1, XPO5, XPO7, XPR1, XRCC2, XRCC4, XRN2, XYLT2, YES1, YPEL2, YPEL3, YTHDC2, YTHDF2, YWHAE, YWHAG, YWHAQ, ZBED11, ZBED4, ZBTB14, ZBTB22, ZBTB4, ZBTB47, ZC3H12C, ZC3H15, ZC3HAV1, ZCCHC3, ZCRB1, ZCWPW1, ZCWPW2, ZDHHC11B, ZDHHC13, ZDHHC17, ZDHHC21, ZDHHC9, ZFAND6, ZFP69B, ZFP92, ZFTRAF1, ZFYVE21, ZGRF1, ZIC2, ZIK1, ZKSCAN1, ZKSCAN3, ZMAT5, ZMPSTE24, ZNF134, ZNF135, ZNF136, ZNF148, ZNF160, ZNF184, ZNF185, ZNF207, ZNF217, ZNF225, ZNF251, ZNF263, ZNF266, ZNF273, ZNF274, ZNF32, ZNF329, ZNF34, ZNF343, ZNF347, ZNF350, ZNF354A, ZNF358, ZNF362, ZNF365, ZNF366, ZNF383, ZNF395, ZNF404, ZNF415, ZNF418, ZNF429, ZNF445, ZNF461, ZNF467, ZNF48, ZNF517, ZNF519, ZNF529, ZNF549, ZNF550, ZNF561, ZNF562, ZNF566, ZNF568, ZNF578, ZNF579, ZNF580, ZNF585B, ZNF598, ZNF599, ZNF606, ZNF607, ZNF615, ZNF639, ZNF649, ZNF652, ZNF662, ZNF665, ZNF682, ZNF701, ZNF703, ZNF747, ZNF75A, ZNF766, ZNF768, ZNF770, ZNF772, ZNF773, ZNF816, ZNF84, ZNF862, ZNF865, ZNFX1, ZSCAN31, ZSWIM4, ZSWIM6
